Paper: PMC5003780
Source: Rummagene, which extracts columns of genes from supplementary tables. Genes are given as human symbols even where the study used another organism, and not in the table's order.

Column: nihms660347.nxml--EAT_versus_SAT
Caption: EATVal. The Student’s t-test yielded p-values for individual genes. Select genes were highlighted in **Table 2**  Expression of select individual genes by differential analysisEAT(n = 11)Enriched in EATCCL21KCNN3PLA2G2APLATKCNA3KCNK17CXCR5CCR2ADORA1Enriched in SATLOXL2LOXL4SMAD7USP30USP14SOD1SMAD2TGFBR3SMURF1EATCAD versus EATValEnriched in EATCADCTSEFLRT3TRDNHSPB7Enriched in EAT-ValCD33ENGCLEC9AMAP3K1
Genes (27): ADORA1, SOD1, TGFBR3, ENG, FLRT3, CXCR5, CLEC9A, KCNK17, CCL21, HSPB7, SMURF1, KCNN3, LOXL4, PLA2G2A, SMAD2, KCNA3, LOXL2, CCR2, TRDN, USP30, CTSE, SMAD7, PLAT, CD33, MCL1, MAP3K1, USP14
